Paper: PMC9708905
Gene lists read by software from the paper's tables and supplementary files (Rummagene). Names were converted to human gene symbols, whatever the organism studied; row order is not kept.

Column: Table1.XLSX-Figure_2A-anatabine_concentration_uM
Caption: Click here for additional data file
Genes (2439): DECR1, SCFD1, ASPH, STAT6, SDHB, CUL4A, TUFM, PPP2CB, PDS5A, APOC2, EIF3I, SLC25A6, HLA-G, SEC63, TUBA1B, EXOC4, MPST, PAK2, RAB7A, RMDN3, GOLIM4, ATP6V1F, RPL4, TYMP, EIF2S1, APOH, PGAM1, TOR1AIP2, CUL2, HSPH1, MAGOH, RAB8A, GDI1, GAN, BAX, RPL10A, TCOF1, LAMP2, RPTOR, GLRX5, MCM5, PTK2, PA2G4, SEC61A1, TLN1, LRRFIP1, SLC35A4, LPXN, ATP6AP1, MTSS1, DYNLT1, PML, HLA-A, WDR43, IFI16, PDCD6IP, TMEM205, TPM3, COPZ1, TK1, HDGFL2, NIFK, IDH1, H2AZ2, HSPD1, KRT14, PSIP1, GAA, VAC14, TFB2M, NRAS, TMT1B, DNPH1, CASP3, ADAR, TPST2, F10, TNS3, BPNT1, OXCT1, SMARCA5, NSDHL, PFN1, PROS1, SUB1, AGK, NRDC, ST13, HNRNPD, CDK1, TSNAX, MTHFD1L, UBQLN2, PCK2, RPL28, ELAVL1, UBE2V2, SEPTIN9, MRPL49, ATP13A1, PLCG2, KHSRP, FLAD1, RBM14, ACTR3, HSD17B4, ABCF1, ECI2, SLC2A1, KIF5B, EIF2S3, TMPO, TRAP1, TIMP1, TRA2B, MICAL1, ATG7, TXNL1, PSEN2, TYMS, KPNA2, PEA15, MYCBP, OPLAH, CALU, H6PD, NDUFB11, TAPBP, S100A10, HSPA8, YWHAZ, CDK5RAP3, FARSA, GNS, HCFC1, AAMP, LOC102724023, IER3IP1, CPNE2, POLR2E, MRPS7, GMFB, MRPL17, PPIE, DHCR24, EIF4H, EIF3H, RPS18, VPS25, ERLIN2, PPP1CB, SASH3, VTA1, TMED9, CYRIB, SNRPG, C1QBP, COASY, NIPSNAP1, SRGAP2, GNG5, DARS2, LRCH4, TMTC3, CPT2, RTN4, EIF3D, PPP5C, ROCK1, CD74, SDSL, TCIRG1, TMOD2, MGST3, COA6, SF3B2, MYO1E, COX20, HNRNPDL, SHMT2, CA2, TBL3, RBM8A, PRDX2, ERO1A, GSPT2, NACA, PFDN5, HYOU1, HBE1, TRAM1, IARS2, SFXN1, EIF4G2, UBE2L3, BRI3BP, FAF2, INTS9, ALOX5AP, PCBP1, MRPL19, ACOX3, KIF4B, GRHPR, RPS23, AIMP1, ATXN10, PRPS1, EXOSC5, GKAP1, SART3, ARFRP1, PNPO, RPS27A, EMC3, AMY2B, CACYBP, TTC39B, RPS15A, OSGEP, RBBP4, DDHD2, MTA2, VPS26B, ACOT1, DLAT, TAB1, SLC25A5, RAP1A, PTPN1, PSMA4, RRP9, COL3A1, ARHGAP25, NIT2, ACADVL, NDUFA5, CSNK2A2, KRT6A, MIX23, ATP6V1C1, CTSC, TMED2, RRAGC, RUFY1, APOB, MSN, H1-5, DIS3, CCDC141, PMPCA, RBM39, TERF2, ARSB, SFTPB, RAB5B, THOC2, ATP6V1D, CILP2, PGK1, AIFM1, NEDD8, SLC37A2, DCUN1D1, AAK1, TRMT10C, AP1B1, ABCD1, HGS, RPS19, CSRP1, ATOX1, FLII, AKAP8, CPSF7, SMIM15, KRT19, RANGAP1, ATP5F1D, PLIN2, GNPAT, ABHD10, ILF2, CCT5, MAN1B1, PDLIM5, GLIPR2, COPS7B, ME2, RARS2, LPP, H1-0, DNAJC10, BUD31, NISCH, GOT2, EMC7, LYPLA2, CLEC11A, PCLO, H1-2, IPO9, PPME1, GMIP, PPP4C, MIF, CCL3, SUCLA2, ARF4, THOC5, UBE2N, RPL35, DAP3, NUTF2, RHEB, STT3B, RNH1, H2BC18, SEC11A, SEC11C, CLCC1, IST1, ADH5, PEDS1, MRPS22, LSM7, TWF2, AKR7A2, CNOT12, SMC4, PPARD, RNF170, RBM25, CNN2, NUDT5, GC, LMAN2, SNX2, NARS1, AK2, MYL6, TOP2B, ACSL3, MLEC, LARS1, MTDH, CDC42, SFXN3, CORO1C, NOP2, PUM3, ADSL, ATAD3A, HPRT1, SRSF5, UPP1, RPS11, ACOT7, NAPG, TUBB, PRKAR2A, KRTCAP2, GOLPH3, TRIM28, RAB7B, DOCK2, SMARCC2, WAS, NF2, POLD1, GALNT12, MCM3, ITPR2, ANXA5, ALCAM, GALNT6, H2BC21, HPCAL1, DOCK8, HADH, KDELR2, CLIC1, STOM, PTPRJ, RPL36A, GFM1, DNAH9, RRP8, PHB1, COL6A3, CALM2, ITGAX, GPI, FABP4, CIRBP, HAUS8, UAP1L1, PLEK, STX7, TSG101, SP100, ANP32A, CUL5, STXBP2, RPS6KA1, PIN1, TSC22D1, DAD1, TMEM41B, RALY, RPS8, RPL19, HTRA2, ECI1, LARP7, PSMC2, PPP6R1, RDH11, APOE, DENND3, ZC3HAV1, H3C15, SSR1, APOBEC3G, ARL6IP5, UGDH, AAAS, EIF3K, EFHD2, CCAR2, ATP2B1, INTS1, LSM6, PREB, GALNT2, CCL15, KRT6B, TXNRD1, LACTB2, USP39, PSMB2, TUBB4B, ARHGDIB, WDR82, DECR2, CD109, CELF2, GLOD4, UNC45A, ADAMDEC1, SPTAN1, HM13, KDELR1, CAMK1, CCT8, IGF2R, ARHGEF1, DIABLO, NCAPD3, PDXK, USP5, SERPINA7, TPR, CTSG, POTEI, OSBPL9, RPS4X, SNX6, COTL1, HLA-B, EEF1D, RDX, COPS2, BZW1, SFPQ, NUDT21, ALDH18A1, FBH1, PPM1G, ATP5MF, NOP58, SERPINA10, CHMP4A, MVP, RPF2, UBC, PAFAH1B1, PRDX6, FN1, FHOD1, TBCA, STMN1, SARS2, FAH, DYNC1LI1, SYNE3, EEF1A1, H3-3A, ATP5MG, FUCA2, SUPT16H, IFI30, PSMA1, SNRPF, NDUFB10, CSK, LAP3, SF3A3, M6PR, CTSH, CMPK1, H2BC9, TPP2, NIPSNAP2, MBOAT7, PHIP, PLXNB2, A2M, GPSM3, GIMAP8, RPS3, MRPL23, TOM1, HSPA13, ECM1, F5, RPL23A, BST1, DCPH1, SRM, CRTAP, AATF, APMAP, CNP, RNPEP, PGPEP1, CSF1R, IFI35, LYN, EIF5A, NIBAN2, PPID, PSEN1, CPPED1, XRN2, TMED10, SCO2, NCF1, CTPS1, XPO7, NCKAP1L, HDLBP, PIGU, NDUFS3, ITGB5, RPL34, RPS27, AK3, TAP1, RO60, CYB5B, PGRMC1, RSU1, S100A11, SLC4A7, TOR1A, TAP2, PGLS, IDI1, RPA3, STAU1, NSF, GNB1, LMNA, U2AF1, SAP18, VARS1, BABAM2, HSD17B7, CNDP2, EVI2B, MOB1B, THOP1, DDX17, FNDC3A, LSM1, MRPL9, STX4, LDHB, ME1, UBE2V1, EMC2, LMAN1, G6PD, CYBB, UBQLN1, MAPK14, RAB18, SSB, PTK2B, GSTM2, EIF3L, SPCS1, DCXR, NUDC, RPS24, RPS21, VTN, TYROBP, ITGAE, RPLP2, RPL32, PRPF8, SHISA6, GSTO1, ATP6V1E1, RPL10, GFUS, EBP, HARS1, KIF4A, AK1, INTS14, VCP, CPA1, TM9SF2, CUL3, KHDRBS1, PIK3C2B, MYO6, YWHAB, MYBBP1A, MCCC1, STK25, RELCH, POR, CAPRIN1, GLB1, SNRPA1, NENF, SF3A1, GIPC3, AP2A1, RPS15, IRF2BPL, DPM1, SCPEP1, FNTA, ELOVL5, DPY30, HNRNPH3, CKB, ATG3, PNP, KTN1, TIMCC, CPNE1, RTRAF, NUCB1, MATR3, LPL, SEL1L, SPTLC2, PPP3CA, SARNP, PPIB, WARS1, RPL37A, H1-10, DARS1, SDF2, UBLCP1, TYK2, ATP5MJ, DCTN2, ATP5MC3, TARS2, SF3A2, NUCB2, HNRNPA3, PREP, STX12, RAB2A, SUGT1, SOD2, COL5A1, BCS1L, PAPSS1, RPL24, PHGDH, RPL22, ANPEP, NT5DC2, TOR1AIP1, RPL13A, TPD52L2, PRDX4, DNMT1, CNTN1, ITM2B, MRPL39, STK39, CRELD2, SKIC8, TMEM192, COPS3, CLEC3B, AP1G1, MAN2B1, PCYT1A, SUN2, GANAB, DIAPH1, HDAC2, MAP1S, GLO1, KRT9, ATP5ME, SWAP70, CDV3, FAM3C, SERPINB8, TIPE2, PRPF3, DDX19B, SLC4A8, RPL18A, PFDN6, RPL11, CPOX, PLCB2, TOR2A, EIF5B, SPCS3, NT5E, EIF3G, UBA1, COX4I1, NDUFAF3, H2BC12, CFL1, NDUFS1, MYO1F, YARS2, CPSF2, OGFR, DDX39B, FBL, STAT1, THBS4, PSMA3, RHOT2, RAB6A, PRRC2C, HS2ST1, BANF1, INTS13, PPIH, APBB1IP, CCDC47, PRDX5, INPPL1, TTC38, TRIM33, CORO1A, PSMB7, MRPL46, AFM, STIP1, FAU, NIT1, SAMHD1, VIM, TST, ACSL1, NOL6, RBBP7, PEF1, CHTOP, RAP2B, SRP54, AGFG1, SH3GLB1, ACTG1, EIF4A2, ST14, NDUFA13, MMP14, DDB1, BAK1, CERS2, HSP90AB1, HMGN1, AP3S1, LMNB2, RPL30, NLN, INPP5D, MRPL43, RPS6KA3, RAB3GAP1, GGH, TGFB1, EBI3, CCDC134, USP15, RPN2, TBCB, DDX18, UBB, EIF4G1, CAB39, MST1, NAPA, ERP29, ITGA3, PGP, AP1M1, SEC13, ESD, ARF6, SYNCRIP, OGN, COX17, PSAT1, FOXRED1, TARDBP, H4C1, SRSF11, PLGRKT, MTPN, SLC3A2, COX5A, CD82, ELOB, SEC61G, BOLA2, PLAUR, NDUFS7, POLA2, PPP3R1, PFKL, GLA, DCPS, PSME2, COPB2, DTYMK, UQCR10, UQCRQ, BTF3L4, SNAP23, SERPINF1, GPNMB, ATP5PO, FUS, TOMM70, TACC1, SNRPE, KPNA4, H2BC3, MDN1, TARS1, CD99, HSD17B12, NUP133, CDC37, PTGES2, MRPL45, POLR1B, PARVG, POP1, TPP1, ACTA2, BID, ARHGAP4, PDCD5, ABHD12, LTF, RPS14, MRPL12, VCL, IVD, ITGAV, RGN, MOGS, SF1, HIGD1A, MAK16, DNAJA1, RTN3, DNAJC7, HEXB, PSMD6, IMMT, MRPL38, STK24, HDAC1, NAPRT, GID8, HGSNAT, ATL3, DDX39A, WASF2, RHOC, TFRC, SPR, KPNA1, MPC2, TWF1, VDAC3, ABCB6, DHX8, BOP1, CACNA1H, HBG2, CAPZB, MRPS23, NBAS, CSTB, THOC6, PSMD3, EIF3M, PTPN7, C11orf98, H2BC15, CPB2, RPL14, DYNLL1, SAR1B, TBL2, TMED7, SLC16A3, NAMPT, GCN1, VAMP8, PDCD11, ANP32B, PPCS, TM9SF3, PRKCSH, HSPBP1, ENY2, AUP1, RCN2, NUP160, ITGB1, DNM2, PRMT5, GTPBP1, DNAJC3, ADK, TXNDC5, XRCC4, COXFA4, MSH6, EMC10, G3BP1, PSMA2, DPP7, MSR1, CD63, UFD1, PSAP, GMFG, TOMM34, CFD, AKR1A1, XRCC6, KPNA6, DDX1, ARRB2, PSMA5, QSOX1, SRSF10, TGFBI, RPL27, GSPT1, GORASP2, RACK1, ALB, APOA1, ALG3, MAP2K1, SMG1, S100A9, S100A4, ANP32E, CTNNBL1, ITPR1, VPS28, PTPN11, HSP90B1, TMX3, PDHA1, PLS3, HNRNPM, DNAH8, COPG1, PPP2R2A, NUDCD1, RABGGTB, HNRNPUL2, UCHL5, PRDX3, RPL29, LRRC59, PSMB3, EHBP1L1, CAPZA2, EIF2A, NLRP7, UBL5, MFF, EIF3E, OGT, PUF60, GBA1, PSME1, KRT10, CALM3, SERBP1, BSG, FCGRT, ABHD11, SND1, ARRB1, REPS1, EIF4A3, HIBCH, PAXBP1, RAE1, SUMF2, RPL35A, NME2, H2AC18, CFAP100, ACLY, CAPNS1, RPL3, SRSF9, HMGCL, SELENOI, RARS1, NMT1, RPL38, DDX5, TGM2, CHD4, DAZAP1, ACSL4, PYM1, NAP1L4, SPTLC1, MPDU1, SACM1L, PGD, PXN, EIF4A1, POMK, INTS3, SRPRB, ZNF326, SDCBP, SMC3, JAGN1, TOMM40, MARCKS, MRPS27, BCAT1, UBA2, STXBP3, RAP1B, UBXN4, AGRN, THUMPD1, CNPY3, EMC8, YWHAE, HSPA4, RAB32, GAMT, IMPDH2, CHCHD3, CLPP, COPA, CLTC, ITIH2, BUB3, WASHC4, SLC25A11, SLC33A1, SNRPC, LPCAT2, CASP8, TIPRL, DDX3Y, DNAH11, ATP5PB, GNPDA1, HINT2, DMAC2L, LBR, CDIPT, RMDN1, PTGS1, LMNB1, INF2, TOMM22, RAB14, SQOR, ALDOC, VKORC1L1, SRSF1, ACADS, PPIF, PSMC5, UQCRFS1, STK10, CSNK2A1, POLR1G, GTPBP4, LYRM7, MED15, LAMTOR1, RCN3, NUDT3, C9, IPO7, MEF2A, SRPRA, TBC1D9B, EIF4E, GOSR1, TMEM43, GLYR1, FAM120A, HNRNPF, UGP2, COMT, FEN1, RPS7, TECR, PSMC6, ABHD16A, GUSB, MRPL28, PSMD2, HARS2, RER1, APOO, CCT7, CD276, CNIH4, LRRCC1, HADHA, MCM7, AP4S1, IRGQ, RAB11B, FTL, PYCARD, MORF4L1, PPP2CA, TIMM44, ZPR1, CHID1, MAN2B2, CBR1, CCT6A, BCKDK, TIMMDC1, PRXL2A, RPP30, NUP54, SUCO, ACP1, CAD, SBDS, SMU1, VASP, ECPAS, RNPS1, SCAMP3, HNRNPLL, SUMO3, SURF4, IDH2, H2AC21, PTPMT1, VAV1, WTAP, WDFY4, TES, SCARB1, RPRD1B, HNRNPAB, ACIN1, EIF2S3B, HMGCS1, CSTF2T, NRP1, CBFB, CAT, LRRK1, MAP2K5, MYL9, CPSF3, CFB, CHORDC1, RAB29, PLP2, PSPC1, MACROH2A1, PDCD6, RAB10, UBE2J1, RRS1, NUBP2, C4A, SLC16A1, ARAP1, GATD3, HSD17B11, NOL10, RPL9, GLRX3, GUK1, C5, GALK1, ETFA, HNRNPR, DYNLRB1, SCOC, RBM3, ENO1, HNRNPH2, EHD3, RAB22A, PARK7, FTSJ3, PCYOX1L, ABRACL, DCTPP1, PFDN2, ERGIC3, TIMM13, POSTN, MIA3, TBXAS1, VBP1, NCEH1, KCTD12, DUT, EPB41L2, ACSL5, TCP1, GSR, NONO, TRIP12, VPS35L, ACAD9, SGTA, ARL2, ATP6V1G1, VPS4B, PICALM, GRPEL1, ITIH3, RPL13, ACP3, YWHAG, DR1, PYCR2, RCC1, S100A8, ATIC, BRIX1, HSP90AA1, PSMD4, PTPN23, WDR5, NUMB, FERMT3, NDUFB9, SMIM11, CALR, BRD9, DNPEP, SLC25A20, ITGA4, TMEM33, PTBP3, RANBP2, AHSA1, TBCD, SCAF4, MALSU1, CHMP4B, NDUFV1, CALM1, DBT, TUBG2, MAP3K7, SIRT2, SPNS1, RPL26, ACAT2, TMT1A, WDR26, RPL27A, ECH1, H2AC20, LACTB, RANBP17, SNRPD3, MTREX, IL4I1, PSMD9, NUP93, NUMA1, EFTUD2, LMF2, RTCA, EHD1, SRSF7, NSFL1C, NDC1, USP7, RP2, YARS1, CYB5R3, FDPS, TRIM21, PSMC1, SRSF4, PC, CAPN2, LRRC8C, POLR2D, RAB1B, ATP2A2, CCDC180, COL11A1, GRAMD4, RIN2, PABPC1, SF3B1, HSD17B10, CCL23, PIP4K2A, DPYSL2, FBLN1, BRK1, MTCH1, PSME3, UGGT1, EDF1, ETHE1, ARSA, MRPS9, GNL3, TM9SF4, SLC12A9, S100A6, RAB21, NAT1, CAPG, SERPIND1, GART, SMC1A, LYPLAL1, ARPC2, CPM, LAT2, TXNDC12, RECQL, CCT2, NAA16, ITGB2, ADPRS, UMPS, SNRPD1, UBXN1, AP2A2, TOP1, PES1, HSPA5, RSL1D1, MTX1, ORMDL2, KCNN4, SMAP2, DERA, SMARCC1, RRAGD, TMED4, GRWD1, XRCC5, ARF1, TFG, SRSF2, AHSG, EIF2B5, OMD, PSMD1, TRAPPC2, TPT1, FAR1, RPS16, GMPS, DOK3, NDUFV2, IQGAP1, COPS4, RAN, ISOC1, BCL2L13, ATP5F1A, OXSR1, RTCB, DAB2, COPS5, EMC1, PFKP, NAGA, COMP, RANBP3, EIF1AY, ILK, LTA4H, HNRNPL, RPL36, LSM2, LGALS9, PTPN12, SRMS, CHCHD2, UROD, SLC25A13, QKI, RPL21, CORO1B, TLR2, ARHGDIA, RUVBL1, PABPN1, TALDO1, EIF4B, DHX9, MEF2D, GLUD1, MICOS13, PTGES3, EIF2B4, CPT1A, APOOL, RPS2, LUC7L3, GNAI2, RPS9, PEBP1, REEP5, ERH, OSTF1, HADHB, PMPCB, PDHB, TIMM8A, FLNA, DBNL, UTP4, CES1, LSM8, HUWE1, MRPS35, WDR36, DCTN5, CTSB, TBC1D5, ARPC5, ALDH9A1, ARHGEF12, PSMC4, RPS10, POGLUT1, PARP1, GCLM, SNW1, SLTM, TRAPPC2B, HNRNPA0, FANCI, ALDOB, NAE1, EEF2, SSR3, AGAP3, CLNS1A, CZIB, LETM1, ASAH1, RPS27L, FKBP2, CDH13, PSMD13, HSPA9, NOMO3, ATP5MC2, ATP6V1A, RMND1, EVL, HMBS, CAP1, IL1RN, GALM, SRRT, ABCF2, RHOF, AMY1A, SRP19, CSE1L, ROPN1, BTF3, ZMPSTE24, C8orf33, DPP3, BACC1, ITIH1, PCMT1, HSDL2, LRP1, CORO7, CDC5L, GET3, RPLP0, SERPINH1, CSTF2, CTSL, THBD, TUBA4A, OXA1L, RPSA, H2BC5, AARS1, OGDH, ACTR2, VAPB, TEX264, RRM2, DDX27, SELENOF, RPL6, MT-ATP6, ATP6V1H, ATP5MK, HSPA1B, COX7A2, VAT1, S100A1, ARPC5L, NME1, RPS6, MCCC2, TRAF3IP3, VPS29, CHI3L1, LEMD2, NIBAN1, UBAP2L, SRRM1, NDUFA7, HINT1, SNRNP70, KRT17, NDUFA6, GAK, ALYREF, G3BP2, STRAP, SQLE, PPM1F, UBE2D3, RAP1GDS1, LACC1, PYGL, ARPC4, SQSTM1, PRPF4, LAMP1, ITGAL, VAMP3, UBA6, ARHGAP1, GGT1, CNOT1, PGAM5, GDF15, BAG5, RPL17, VMP1, URB1, FSCN1, SOD1, SET, CSTF3, SRP68, ENG, ESYT1, ADRM1, RPS28, DSTN, SCP2, C7, SERPINF2, IMPA1, CBX3, PRKDC, HMGB1, MRPS14, PIGT, SRP9, SEC24C, KMT2A, GPS1, CTSD, SKP1, UBE3B, TTLL12, SERPINB1, TTYH3, TIAL1, DOP1B, ENO3, STAT3, ILF3, PSMD11, CPB1, TIMM10, PPA2, SEPTIN7, SART1, ACTN4, MDH2, ACAT1, COX5B, FIS1, CD33, PTPRC, AIMP2, NDUFA10, TOMM20, SF3B6, GSTK1, CARS1, HYPK, WBP11, ATP6V0D1, ECHDC1, EIF1AX, RPS13, PGM1, CAPN1, RPS12, DNAJA3, LIPA, PGK2, ARCN1, PECAM1, HNRNPA2B1, DUSP3, PLIN3, NFU1, UBE2D2, RPL7, RPL15, DYNC1I2, ARL8B, LDHA, CSNK1A1L, MYDGF, SNRPN, RPL31, ARL6IP1, RPL18, EIF6, PRPF19, LONP1, TMEM258, PSMD12, HBA1, ATP6AP2, CEP250, MOB1A, CCT3, ATP5F1B, CYFIP1, HSBP1, H2BC14, FARSB, ATAD3B, ATM, PPP2R1A, VMA21, SEH1L, LAPTM5, NUP85, NNT, RRP1B, VCAM1, EZR, SLC75A1, NCF4, DDX6, B2M, C8orf82, SLC1A5, MTHFD1, HSPE1, PPP2R5A, EIF2S2, LRPPRC, PPFIBP1, RPS5, ABCE1, LAS1L, IAH1, FABP5, THOC3, HBG1, NASP, MANF, OSTC, SLC4A1AP, NUP50, RPS25, ESF1, ITIH4, MYL12A, EIF3J, UBE2K, IDH3A, MCM4, DNAJC5, CTSA, VAV3, CSDE1, NUP37, GPD2, TMED5, PLOD1, ETV6, SERPINC1, HEATR3, AP3B1, RAB5C, COQ8A, LAMTOR5, HIBADH, SMIM12, BLMH, CKAP5, VDAC2, CPS1, PDIA6, NAA10, CYC1, KPNB1, PRPSAP1, NHP2, SNRPD2, PCYOX1, OSBPL8, GFPT1, LCP1, ICAM1, ACO1, PMVK, ALDH1L2, NUP107, MNDA, SRP14, CAPZA1, IK, TIMM50, CLTA, SNTB1, RIC8A, AARS2, MRE11, SUMO2, SLC27A3, ATP6V1B2, PIGS, SF3B5, COLGALT1, TMEM109, MMP9, PAICS, EIF3F, CAMK2D, DUSP16, NUDT2, RAC1, STT3A, CYCS, TBCE, HDGF, NOLC1, RUVBL2, SNRPB2, HEBP2, SEPSECS, COPE, H2AX, SIRPA, HCLS1, USP14, UQCRC2, KRT16, TMX2, FKBP8, COL1A1, AP2B1, UPF1, WDR3, GBE1, CANX, KIF21B, COPB1, SNRNP200, PAFAH1B2, TNPO3, SH3BGRL3, NAGK, HNRNPK, ZFR, TRMT112, DKC1, CFAP54, SLAMF8, ATP1A1, SH3KBP1, GNAI3, NUP210, STOML2, DLD, MARCKSL1, MAPK11, PSMB6, DEK, HMGB2, SDC2, UQCRC1, IFNGR1, GAPDH, SNU13, GOLM1, RFTN1, P4HA1, RPL7A, NUP205, MAT2A, NUP155, NIPSNAP3A, GTF2I, DDX21, TAF15, TMEM87B, MAPK1, PTMA, FUBP3, BCAP31, LGALS1, SAR1A, RNASET2, CLIC4, HEATR1, ITGA5, TUBG1, DDX19A, BCLAF1, NDUFA12, PRIM2, U2AF2, TMSB10, ADPGK, SMCHD1, SNRNP40, NQO1, PDIA4, SMARCE1, SLC25A3, ZC3H13, NPLOC4, FH, ETF1, HMCN1, SEC31A, PPIA, MACF1, ACTB, EIF1, ASS1, CD14, SDF2L1, TMX1, LOC102724594, HNRNPA1, H2AZ1, MTCH2, SUCLG2, LASP1, GCDH, RAB31, RBP4, NOMO2, VPS35, MT-CO2, HMGA1, SDF4, NPC1, INA, ATP5F1C, TXN2, ACOT9, PRKAR1A, AFP, MYOF, AHCY, XPO1, OCIAD2, ACAD8, HNRNPC, HSPA1A, GLMN, NPC2, TUBB3, MRPL3, EHD4, PANX1, ABCD3, SLC25A1, EWSR1, CPQ, NDUFB3, PIR, ZYX, TOLLIP, MAPRE2, PPP1R14B, PPP6R3, ACO2, PKM, DNAJB11, TERF2IP, PSMB1, PDCD10, PSMB9, CP, OLFM1, TSN, HEXA, IARS1, TFCP2, RRP1, SEC22B, RPS17, MAP4K4, SF3B4, KARS1, MEF2C, TUBGCP2, SSBP1, NPM1, UBA52, XPO5, ACOT2, APEH, ERO1B, PSMC3, SH3BP1, YBX1, GATAD2A, CSNK1A1, ESCO1, GSTM1, TUBA8, RAB8B, SNX5, P3H1, PFDN4, DNAJC13, MAP4, MOV10L1, PACSIN2, PUS1, SF3B3, USO1, VNN2, CLPX, CAND1, MMAB, UFM1, COL1A2, BZW2, CPN1, LSM4, PTDSS1, HGFAC, SH3BGRL, ANXA1, BCAS2, TRIM25, PRMT1, SEC23B, PRMT3, SNX3, DDX3X, CBX5, HDHD5, ITGAM, PARVB, PRRC1, POLR1C, EPRS1, BLVRB, POLR2C, HP1BP3, COA3, PBDC1, PSMA7, SHBG, FANCD2, DERL1, CYP51A1, TKT, TNPO1, CEP44, COL2A1, APEX1, BASP1, KIFC1, AHNAK, YLPM1, THRAP3, STX16, MYH9, NUP62, ATP5PF, C22orf31, NPEPPS, DYNC1H1, GAR1, CKAP4, HBD, CLPB, ATP1B3, PABPC4, ATP5PD, CHP1, ZNF622, GLS, PLOD3, GRB2, SEPTIN11, EIF2B1, ASCC2, ARF5, ENSA, SNX4, DRG1, RENBP, SPAG9, GNB2, KRT5, ENOPH1, SCARB2, NOP56, MCM2, PNPLA6, AMPD3, PON2, GIT2, NGDN, PTBP1, ANXA4, TXN, RGS10, ABCB10, ARHGEF2, VIRMA, VNN1, CCAR1, PEPD, HTATIP2, LYPLA1, KSR2, TBL1XR1, C3, RPL8, DENR, FCER1G, TKFC, COL6A1, MRTO4, PNPT1, DENND4B, COIL, ACTL6A, NDRG1, HAT1, ARL1, MMS19, RPS26, DNAJA2, GSN, NAT10, HNRNPU, UQCRB, IDH3B, MCFD2, RAB5A, OPA1, FKBP1A, DCTN1, QSOX2, PGM2, QPRT, EIF2B3, CDK6, SRP72, MRPS2, ALDH2, MPV17, UNC93B1, RPN1, TSFM, ANXA6, THOC1, RANBP1, TOP2A, POLR2L, PIGK, PDE12, MESD, GSTP1, DNM1L, WDR1, ACTN1, XTBD1, RPL23, SLIRP, ETFB, COL7A1, SPI1, CREG1, FMOD, CISD2, WDR77, ACADM, CSTA, EIF5, RCN1, KYAT3, NOC2L, NUP188, CHMP3, NAXE, PARP4, RCC2, PPT1, MAPRE1, SRI, KCNAB2, DBI, ZSCAN5B, H2BC12L, HNRNPUL1, FXN, DOCK10, KRT2, RRBP1, SEC61B, NUP43, RANBP10, EEF1B2, POTEJ, ACAA2, ELOVL1, IGFALS, KYNU, MAEA, AK6, YIPF4, PLEC, ACTG2, CD36, RPS3A, CPSF6, HRG, GCLC, B4GAT1, MRPL42, TGOLN2, GNAQ, RPLP1, HMOX1, APOBR, TXNDC17, PPP1R7, H2BC11, MAT2B, PPIL1, IPO4, DDX46, UBA5, CLYBL, CARHSP1, TXNRD2, PRCP, TIMM9, MYL12B, CTSS, DHRS7, BCL2, APOC3, VDAC1, IGF2BP2, COMMD4, NCSTN, ALDOA, ACBD3, MBD3, RHOA, UFL1, PBXIP1, PDIA3, C5AR1, LARP1, NGRN, ATP5MC1, ANKLE2, PFKFB4, ITGA2, PRORP, ICOSLG, MCM6, HNRNPH1, DHX30, PTPRE, PHB2, PSMB8, CDKN2AIP, SSRP1, HDDC2, HSPB1, THBS1, ESYT2, MDH1, PSMB4, PSMB10, PSMA6, OTUB1, GATAD2B, KPNA3, NANS, PSMD7, PLD3, LUC7L2, GGA1, P4HB, EIF3C, RPS29, ARHGAP18, IPO5, FUBP1, PCNA, EIF3A, APRT, ERAP1, NELFB, EIF3B, TAGLN2, XPNPEP1, AGPS, TF, PTPN6, PLBD2, RAB13, PRPS2, FASN, FDFT1, MAIP1, PCBP2, SRSF3, ECHS1, TRMT1L, YWHAH, ANXA11, SLC25A22, PGRMC2, SNRPB, HEBP1, H2BC17, LSM3, GSTM3, PPP1CA, SLC1A3, AP3D1, PDAP1, MTHFD2, GLG1, TPM4, EEF1G, ARPC1B, ERP44, CD81, PSMD14, RAC2, KIF2A, SCLY, BROX, CLPTM1L, SLC25A24, ZC3H15, CTSZ, KLC1, UHRF1, CS, DGLUCY, TUBB6, GRIPAP1, LIMS1, YWHAQ, PCM1, RPL5, SPP1, OLA1, TNFAIP8, ARPC3, DHX15, SUCLG1, CUTA, MT-ND2, BCKDHA, RBM15, PSMD8, CPSF4, PLPBP, F13A1, RAD23B, CNPY2, NPL, DDOST, CD44, CDC73, HK1, AFG3L2, VAPA, PARVA, NCBP1, DLST, PPA1, EBNA1BP2, SCAMP2, CLINT1, LRPAP1, GPX1, SAFB2, QRICH1, SDHA, RPL12, ERMP1, PRDX1, RPA1, ERGIC2, ANXA2, OCIAD1, KRT1, SPCS2, CGNL1, PSMB5, RHOG, RPS20, ACOX1, GDI2, RAB1A, DRAP1, ARMC8, ADSS2, CHMP6, EFEMP1, DDT, BAG6, NDUFS2, ALDH16A1, CATSPERG, CRKL, ALDH1B1, TPI1, AGPAT3, SSR4, DDX54, EIF2AK2, PLEKHO2, SYMPK, SAE1, TUBB4A, PYGB, FMNL1, C1QTNF3, SNX9, SCCPDH, RDH14, API5, NCLN, FKBP3, ELOC, GOLGA2, CCT4, MRC2, ZNF207, DNAH2, NAP1L1, NAA15, TMEM126A, NUCLEOLIN, RBMX, CHPF, UCHL3, STX18, HMOX2, LUM, PZP, NSUN2, DDRGK1, ATP1B1, DEGS1, H3C1
